Gene lists read by software from the paper's tables and supplementary files (Rummagene). Names were converted to human gene symbols, whatever the organism studied; row order is not kept.

Genes (18): BACH1, CXCL8, GRK2, IL6, KDR, MAF, MMP1, MMP13, MMP2, MMP3, MMP7, MMP9, MYB, NFIB, SH3BGR, SMN1, STAT3, VEGFA
Column: ppat.1005605.s001.docx-0-Gene_name
Caption: A list of accession numbers/ID numbers for genes mentioned in the text.(DOCX)  Click here for additional data file

Paper: PMC4851422
